Gene lists read by software from the paper's tables and supplementary files (Rummagene). Names were converted to human gene symbols, whatever the organism studied; row order is not kept.

Genes (5): FAT2, NIPBL, OBSCN, PCLO, PKHD1
Column: JO2022-2621969.pdf-26-TCF12

Genes (29): AHDC1, APOB, ARID2, ATRX, CIC, COL6A3, EGFR, FAT4, FLG, FUBP1, HMCN1, HSPG2, LRP2, MUC16, MUC17, MYH1, MYH13, NF1, NIPBL, NOTCH1, PCLO, PIK3CA, PTEN, RYR2, SI, TP53, TTN, WNK3, ZNF292
Column: JO2022-2621969.pdf-27-IDH1

Paper: PMC9729035
